Paper: PMC9296484
Source: Rummagene, which extracts columns of genes from supplementary tables. Genes are given as human symbols even where the study used another organism, and not in the table's order.

Column: 41598_2022_Article_16472.nxml--Abbreviations
Caption: numbers are depicted in three pairwise combinations (axis 1 versus axis 2, 3 or **4**)  List of functional trait groups and functional traits used in our analysesFH1LS1FT1RS1MS1RF1DI1AS1LC1PN1RP1
Genes (7): RP1, RS1, PTGDR, DNAL1, AKTIP, AVPR2, FLNB
